Paper: PMC8065144
Gene lists read by software from the paper's tables and supplementary files (Rummagene). Names were converted to human gene symbols, whatever the organism studied; row order is not kept.

Column: 41467_2021_22751_MOESM4_ESM.xlsx-253_125_human_Lipid_transport_p-Human_GeneID
Caption: by astrocytes that participate in neuron-glia lipid shuttling, we first compared fly homologs of **1**  Supplementary Data 1
Genes (86): ACOT11 ACOT12 AMBP APOD ARHGAP1 ARHGAP8 ATCAY BNIP2 BNIPL CERT1 CLVS1 CLVS2 CPTP CRABP1 CRABP2 DLC1 FABP1 FABP2 FABP3 FABP4 FABP5 FABP6 FABP7 FABP9 GDAP2 GLTP GLTPD2 HSD17B4 HSDL2 KALRN KIAA1755 MCF2 MCF2L MCF2L2 MOSPD2 NF1 NPC1 NPC1L1 NPC2 OSBP OSBP2 OSBPL10 OSBPL11 OSBPL2 OSBPL3 OSBPL5 OSBPL6 OSBPL7 OSBPL8 OSBPL9 PCTP PITPNA PITPNB PITPNC1 PITPNM1 PITPNM2 PLEKHA8 PMP2 PRUNE2 PTPN9 RBP1 RBP2 RBP5 RBP7 RLBP1 SCP2 SCP2D1 SEC14L1 SEC14L2 SEC14L3 SEC14L4 SEC14L5 SEC14L6 SESTD1 STAR STARD13 STARD3 STARD5 STARD6 STARD7 STARD8 STARD9 STOML1 TRIO TTPA TTPAL

Column: 41467_2021_22751_MOESM5_ESM.xlsx-Sheet1-Human_homolog
Caption: by astrocytes that participate in neuron-glia lipid shuttling, we first compared fly homologs of 1**2**  Supplementary Data 2
Genes (6): APOD HSDL2 MOSPD2 NPC2 SCP2 SCP2D1

Column: 41467_2021_22751_MOESM7_ESM.xlsx-S10-adult_human_astrocytes_apolipoprotein_Figure_S9
Genes (13): APOA1 APOA2 APOA4 APOA5 APOB APOC1 APOC2 APOC3 APOC4 APOD APOE APOF APOH
